Source: Rummagene, which extracts columns of genes from supplementary tables. Genes are given as human symbols even where the study used another organism, and not in the table's order.

Genes (9): MCM3, CHEK2, WEE1, CHEK1, BRCA1, RAD51, TOPBP1, BRCA2, RAD54B
Column: ADVS-11-2307747-s001.docx-1-Genes

Paper: PMC11321613
